Paper: PMC5340124
Source: Rummagene, which extracts columns of genes from supplementary tables. Genes are given as human symbols even where the study used another organism, and not in the table's order.

Column: oncotarget-07-72395.nxml--Human_Gene
Caption: 12SATP6CADCytBHBO1MYCND2ND4PCAFPOLRMTSHMT2SMYD2TFB1MPOLRMT-1 (ChIP)POLRMT-2 (ChIP)POLRMT-3 (ChIP)POLRMT-4 (ChIP)
Genes (11): CAD, KAT2B, KAT7, MT-ATP6, MT-ND2, MT-ND4, MYC, POLRMT, SHMT2, SMYD2, TFB1M
